Source: Rummagene, which extracts columns of genes from supplementary tables. Genes are given as human symbols even where the study used another organism, and not in the table's order.

Genes (698): ABCC8, ABL1, ABLIM3, ABRA, ACACB, ACADM, ACAT1, ACOD1, ACOXL, ACTN2, ACVR1, ACVR2A, ADAM15, ADK, ADORA2B, AGO2, AIF1, AIRE, AJUBA, AKT1, ALK, ALOX15B, ALOX5, ALS2, AMBP, ANGEL2, ANGPT1, ANKRD1, ANO1, ANXA1, ANXA5, AP3D1, APBA1, APBB2, APLP1, APOBEC1, APP, APRT, AQP7, ARF6, ARHGAP42, ARHGEF18, ARHGEF2, ARHGEF38, ARHGEF5, ARL3, ASIC2, ATF2, ATG2A, ATG4C, ATP2B3, ATP5IF1, ATP5PF, ATP6V0E2, ATP6V1G2, ATR, ATXN3L, AURKA, AZU1, B4GALT2, BAG4, BAX, BBS2, BCL10, BCL2L1, BCL2L12, BDNF, BIN1, BMP2, BMP4, BMP6, BMPR1B, BMPR2, BRCA1, BRCA2, BRCC3, BRINP3, BRSK2, BST2, C1QC, CAB39, CACNB2, CACNG8, CAMK1D, CAMK2D, CANX, CAPZB, CARD18, CATSPER3, CBFA2T2, CBFA2T3, CBX8, CCL3, CCL4, CCNB1, CCNB2, CCND1, CCNK, CCR1, CCR2, CD14, CD177, CD244, CD2AP, CD74, CDC20B, CDK5RAP1, CELF4, CEP164, CERS2, CFAP298, CFI, CHD7, CHMP2A, CHMP2B, CHRNA5, CKAP2, CLEC1B, CLIC4, CLOCK, CLSTN1, CMTR2, CNOT7, COASY, COMMD1, CPEB1, CPEB4, CPN2, CPSF7, CRH, CRHBP, CRKL, CRMP1, CRTC1, CRY1, CSF1R, CSF2, CSPG4, CT45A5, CTDSP1, CTNND1, CTSA, CUL3, CXCL12, CXCR3, CYC1, CYP2B6, DAB2IP, DAO, DCN, DCP1A, DCTN1, DCUN1D4, DDC, DDIT3, DDRGK1, DEFA1B, DERL1, DHFR, DHODH, DHRS3, DHX36, DICER1, DKK2, DLG1, DLL4, DLX2, DLX5, DNAAF4, DNAAF6, DNMT3B, DOCK8, DPYS, DRAXIN, DRD3, DSC1, DSCC1, DTX1, DUSP21, DUSP22, DVL3, DYSF, E2F7, ECHDC2, EEF2K, EGFR, EGLN1, EHD3, EID1, EIF2AK2, EIF4A3, EIF4E, EIF4ENIF1, ELANE, ELK4, EMP2, EP300, EPB42, EPHA1, EPHA2, EPHA4, EPHB1, EPHX1, EPN2, ERO1B, ESR1, ESRRB, EVI5L, F2RL1, F2RL3, F3, FA2H, FANCC, FASN, FASTKD4, FBXL5, FBXO31, FBXW8, FCGR2B, FCSK, FER, FES, FGA, FGB, FGF10, FGF19, FGF20, FGF4, FGF8, FGFR1, FMR1, FN1, FOXA1, FPR1, FSHB, FTH1, FURIN, FUT8, FZD4, G6PD, GABRA5, GALNT11, GALNT3, GALNT7, GAP43, GATA2, GATA4, GCK, GDAP1, GDF5, GDF7, GDI2, GHSR, GJC2, GLI2, GLRX5, GNAI2, GNB1, GNL3, GPAT4, GPI, GPM6B, GPR12, GPR183, GRIN2A, GRIP1, GSKIP, GSTM3, GSTP1, GSTZ1, GSX2, GUCY2D, GYS1, GZMB, H2AB3, H2AC25, HACD1, HACD2, HBB, HBE1, HCRTR1, HDAC10, HDAC8, HDAC9, HES1, HES5, HEXD, HEYL, HIF1A, HIP1, HK2, HLA-F, HMGB2, HMGB4, HMGCS1, HMHB1, HNF1B, HOXA1, HOXD8, HRG, HSP90AA1, HSPA1A, HSPA8, HTR1B, HYAL1, ICAM1, IDO2, IFNB1, IFT140, IGF1, IGF1R, IGLL1, IL10, IL12RB1, IL17RE, IL18R1, IL1A, IL1B, IL2, IL23R, IL36A, IL38, INAVA, ING2, INPP5K, INS, IQGAP1, IRF3, ISG15, ITCH, ITGA3, ITGAE, ITGAV, ITGB1, ITIH1, ITPKC, IVL, JAK2, KCNA6, KCNE4, KCNG1, KCNIP4, KCTD11, KCTD12, KIF14, KIF18A, KIF5B, KIT, KLK5, KRIT1, KRT1, KRT13, KRT2, KRTAP4-8, LALBA, LAMP1, LARS1, LATS2, LCLAT1, LGALS3, LGALS9, LMOD2, LMTK2, LOC102724971, LOX, LRFN5, LRP10, LRP2, MAGOH, MAP2K1, MAP3K10, MAP3K8, MAP4K2, MAPK13, MAPK15, MAPK8, MAPRE1, MAS1, MBD1, MC2R, MCTS1, MECP2, MEF2A, MEGF8, MEIS1, MEN1, MET, MGST2, MIB1, MIDN, MIF, MINK1, MKKS, MMP28, MMP9, MSTN, MSX2, MT-CYB, MT1X, MTMR1, MTOR, MTR, MVD, MYB, MYCBP2, MYDGF, MYL2, MYL4, MYOCD, NADK, NADK2, NAT8, NBN, NCK1, NCOA5, NCOA7, NCS1, NDNF, NELFA, NEUROD1, NF2, NFYB, NKAP, NKX2-2, NME5, NMNAT1, NOCT, NOS3, NOTCH1, NPAP1, NPHP4, NR1D1, NR1H2, NR1H4, NR2F2, NR4A2, NSD2, NTRK1, NTRK3, NUP160, NUP214, NUP35, NUP58, NUP85, NUP93, OCRL, OLA1, OPA1, OPN4, OR13C5, OR4C13, OR4C16, OR4E2, OSR1, OSTN, OXSR1, P2RX1, P4HB, PAFAH1B1, PAG1, PAK1, PAK2, PAK3, PALS1, PAXIP1, PCDH8, PCID2, PCK1, PDE2A, PDGFRA, PDPR, PDS5B, PEAK1, PENK, PGLYRP1, PHLPP1, PIK3CA, PIK3R1, PINX1, PIP4K2B, PKD1, PKIA, PLA2G4A, PLA2G5, PLA2G6, PLCG2, PLK3, PLPP4, PLSCR5, PNPLA4, PPFIA2, PPM1F, PPP1R14B, PPP2CA, PPP2R5A, PPP3R1, PPP6C, PRKACA, PRKACB, PRKAG3, PRKCD, PRKCG, PRKX, PRMT2, PROM2, PROX1, PSAT1, PSMA6, PSMB6, PSMB8, PSMC2, PSMD3, PSMD6, PSMD7, PTAFR, PTH1R, PTPMT1, PTPN1, PTPRD, PTPRS, PYHIN1, QSOX1, RAB11A, RAB3GAP1, RAD23B, RAP1A, RAP1GAP, RBFOX2, RC3H1, RC3H2, RCOR1, REC8, RETN, RFC2, RGCC, RGN, RHBDD3, RHOA, RICTOR, RIMS3, RNF34, ROPN1B, RPA1, RPE65, RPL14, RPL18A, RPL3, RPL5, RPS17, RPS6KA4, RPS6KB1, RRP8, RTP4, RUNX3, RYR3, SAPCD2, SCG2, SCN10A, SDC4, SDHAF2, SDR42E1, SECISBP2, SELENOK, SELENON, SEMA3B, SEMA3E, SERPINB2, SETD2, SFRP1, SFRP2, SGPL1, SHH, SHMT1, SIPA1L3, SLA2, SLC1A2, SLC22A5, SLC25A23, SLC25A38, SLC2A4, SLC31A2, SLC35B4, SLC39A14, SLC43A2, SLC44A4, SLX9, SMAD4, SMAD7, SMARCA4, SMPD2, SNAI1, SNCG, SNX4, SOCS1, SOCS4, SOD1, SORBS2, SOX5, SOX8, SPARC, SPEF1, SPINK1, SPTBN5, SRC, SS18L2, STAC3, STAR, STAT3, STAT5B, STK11, STK39, SUCLG2, SULF2, SUMO2, SWAP70, SYT17, TAF1, TAFA3, TAS2R50, TBC1D10A, TBC1D5, TBL3, TBX20, TBXA2R, TDRD6, TFAP2B, TFIP11, THRSP, TIMP1, TLR4, TLR7, TMEM161A, TMEM38B, TMEM64, TMOD2, TNF, TNFAIP6, TNFRSF1B, TNFRSF4, TNFSF14, TNFSF4, TNNC1, TOP2A, TPO, TPR, TPRN, TRARG1, TREX1, TRIM72, TRPC6, TSC1, TSC22D3, TSPAN12, TSPY2, TTBK2, TWF1, TWSG1, TYMS, UBE2B, UBE2G2, UBE2V2, UBE3A, UBQLN4, UBR2, UBXN2A, UGT1A9, UGT8, UNC119, UPB1, UQCC2, VAMP2, VCAM1, VDAC2, VPS9D1, VRK1, VTCN1, WAS, WASF1, WIPF2, WLS, WNK1, WNT3, WNT4, WNT5B, WNT7B, WRNIP1, WWTR1, XRN2, YY1, ZAP70, ZCCHC3, ZFP36, ZFP36L1, ZFPM1, ZFYVE19, ZHX2, ZNF568, ZNF597
Column: bt-30-1-98-supple2.xlsx-GO_BP-Unnamed_188

Genes (690): AAAS, ABCD1, ABCG4, ABL1, ACAA1, ACOX2, ACOXL, ACTA2, ACTR3C, ACVR2B, ACVRL1, ADGRA2, ADGRB3, ADGRG1, ADIPOQ, ADM, ADNP, ADORA2B, ADORA3, ADRB2, AGTR2, AGXT, ALDOA, AMN1, ANAPC15, ANGPT1, ANK2, ANXA2, ANXA7, APOA1, APOC3, APOE, ARG2, ARHGAP35, ARHGAP40, ARHGEF12, ARL11, ARNT, ARSB, ARX, ASAH2, ASTL, ASXL1, ATAD5, ATF5, ATP2B1, ATP2B4, ATP6V0A1, ATP6V0A2, ATP8A2, AURKA, AURKC, AVPR1A, AXIN1, AXIN2, BAG6, BBC3, BBS10, BBS4, BCL2, BCL2L2, BCR, BGLAP, BMAL2, BMP4, BMP5, BMPER, BORCS8-MEF2B, BPIFA1, BRAF, BRD1, BRDT, BRSK2, BST1, BTG1, C1QBP, C2CD4A, C5AR1, C7, CACNA1C, CACNA2D3, CACNG7, CACTIN, CALM2, CAPG, CAPN3, CAPZA1, CARD8, CARMIL2, CASK, CASP3, CBFB, CCL19, CCL5, CCND2, CCNE2, CCR1, CCR2, CCT5, CD14, CD200, CD36, CD81, CD84, CDC27, CDC42BPB, CDC50B, CDCA5, CDK19, CEP120, CERS3, CERS6, CFAP54, CFLAR, CHORDC1, CHRNA6, CIRBP, CITED4, CLDN1, CLN5, CLN8, CLSTN1, CNOT12, CNOT7, COL3A1, COL5A3, COMP, COQ10A, CORO1B, COX4I1, CPB2, CR1, CREBBP, CRHBP, CRHR1, CRK, CRP, CSF2, CSF3, CSK, CTLA4, CTNND2, CTSH, CTSS, CUBN, CUL4B, CX3CR1, CXCL12, CXCL16, CYP26C1, CYP2C19, CYP2S1, CYP7B1, DAXX, DBH, DCP1A, DCPS, DCST1, DDAH1, DDR1, DDRGK1, DDX11, DDX39B, DGUOK, DHFR, DHFR2, DHX38, DIAPH2, DISC1, DLG4, DLG5, DLX4, DMRT1, DNAJC30, DNAJC6, DOCK3, DR1, DRC4, DRG1, DSC2, DSCAM, DSPP, ECT2, EDN1, EGFR, EGR1, EIF1AY, EIF2AK3, EIF4E1B, EIF4EBP1, ELANE, EML1, ENG, EPG5, EPHA4, EPHA5, EPHA8, EPHB2, EPO, EPS8L1, ERCC6, EVL, EZH2, EZR, F13A1, F2RL1, F5, F7, FADD, FAM162A, FAN1, FANCD2, FASTKD4, FBXL4, FES, FGB, FGD2, FGF13, FGF14, FGF8, FGFR1, FGFR3, FLCN, FLT4, FMN2, FMR1, FOXC2, FOXO1, FOXO4, FOXP3, FPR2, FRK, FSHR, FUCA2, FUOM, FURIN, FXYD2, FYN, FZD7, G6PD, GABRA6, GAL3ST3, GALNT17, GAPDH, GATA3, GATA6, GBF1, GBX1, GDF2, GFAP, GJA1, GJD3, GLI3, GLRX, GML, GNAQ, GNG3, GORASP1, GPER1, GPLD1, GRIN2D, GRIP1, GRWD1, GSTP1, GUCA1C, GUCY1A1, GUK1, H1-7, HAS2, HAS3, HBG1, HCLS1, HDAC3, HDAC9, HEXB, HEY2, HGF, HGSNAT, HIF1A, HIPK2, HMGB1, HMGN1, HNF1B, HOXA11, HOXA2, HOXD9, HP, HP1BP3, HRC, HRH1, HS6ST1, HSD11B2, HSP90AA1, HSPB1, HSPD1, HTR2A, HTR2B, HTRA1, ICAM1, ID2, IFIH1, IFIT1, IFNG, IFNL1, IFT52, IFT88, IGF1, IGF2, IGL, IL13, IL17C, IL1B, IL1RAP, IL31RA, IL36B, IL36RN, IL4, ILK, IMMP2L, INCA1, INO80, INPP5D, INPP5K, INS, INSR, IPO5, IQGAP1, IRF1, IRF4, ISL2, ITGAL, ITIH2, ITPKB, ITPR1, IVNS1ABP, JCHAIN, JUN, JUP, KAT2A, KCNA5, KCNH1, KCNH4, KCNIP3, KCNU1, KDM1B, KDR, KIFAP3, KRT14, KRT23, KRT25, KRT3, KRT35, KRTAP1-4, KYNU, LACRT, LARP1, LATS2, LBP, LGMN, LIF, LIN7C, LIPT2, LMAN1, LMOD2, LMX1A, LRP4, LRRTM2, MACROH2A1, MADCAM1, MAEL, MAN2A1, MAP1A, MAP3K20, MAP3K7, MAP4K3, MAPK11, MAX, MBD3, MBNL1, MCU, MDFI, MECP2, MEF2C, MEIOC, MEIS3, MEOX2, METTL2B, MILR1, MKKS, MLH1, MMP13, MMP3, MOV10L1, MRPS22, MSTN, MT3, MTCL2, MTF1, MTM1, MTMR9, MTOR, MVK, MYB, MYBL1, MYH6, MYL5, MYOD1, MYOF, NADSYN1, NAE1, NAV2, NCK2, NCOR2, NCR3, NDST2, NDUFS7, NEK7, NEURL1, NFATC4, NFYC, NHEJ1, NIN, NKX3-1, NKX6-2, NLRP6, NLRP7, NOB1, NOTCH1, NOTUM, NPPA, NPY, NQO1, NR1D2, NR1H2, NR1H4, NR4A1, NR4A3, NRG1, NTF3, NTN4, NTSR1, NUP205, NUP58, OMA1, OPHN1, OR13C8, OR1A2, OR4C11, OR4C12, OR4E1, OR4F3, OSBP2, P2RX7, P2RY1, PACSIN1, PAK1, PANX1, PARP9, PAWR, PAX2, PAX6, PCBP2, PCK2, PCLAF, PDE4D, PDGFD, PDGFRA, PDGFRB, PDHX, PDLIM7, PDZK1, PELI1, PEX3, PEX5L, PGAP1, PGM3, PHF20, PHF21A, PHPT1, PIANP, PIGY, PIH1D1, PIK3CG, PKD2, PKN1, PKNOX1, PLA2G10, PLA2G3, PLA2G5, PLA2G6, PLA2G7, PLOD3, PLPP6, POLR3K, POU5F1, PPARA, PPARG, PPIAL4E, PPP1CA, PPP1R1C, PPP2R1A, PPP3CA, PREX1, PREX2, PRKAA1, PRKACG, PRKAR1B, PRKCH, PRKDC, PRKN, PRMT1, PROX1, PRR7, PSEN1, PSMA7, PSMB7, PSMB9, PSMC3, PSMD4, PSMD8, PSME1, PSME3IP1, PTAFR, PTEN, PTK7, PTPN2, PTPRN, PYGO2, QSOX2, RAB26, RAB27A, RAB29, RAB8A, RAD17, RAP1A, RAP1B, RBM22, RCC2, RELN, RENBP, RFC3, RGL4, RHOA, RHOB, RIMS1, RIPK1, RMP64, RNF168, RNF183, RNF19B, RNF34, ROCK2, RPA2, RPA4, RPGRIP1L, RPL10A, RPL11, RPL19, RPL3L, RPS19, RRM2B, RRP1, RTKN2, RXRA, RYBP, SARM1, SAXO6, SCX, SEC24D, SEMA6D, SENP2, SERP1, SERPINA1, SERPINF2, SFRP1, SFRP2, SFTPA2, SGCA, SH3BP1, SHLD1, SHMT2, SIN3A, SIX1, SLC16A1, SLC17A8, SLC1A2, SLC1A3, SLC24A5, SLC25A31, SLC25A33, SLC35A5, SLC37A4, SLC51B, SLC6A3, SLIT3, SMC1A, SMC6, SMG1, SNAI2, SNCA, SNTA1, SOCS3, SORT1, SOSTDC1, SOX4, SOX9, SPINK2, SPIRE1, SPRTN, SRC, SRGAP2, ST18, STAR, STARD13, STARD4, STAT1, STAT5A, STK11, STK31, STOML2, SUCLG1, SUMO1, SYK, SYNPO2L, SYT17, TACR2, TAF12, TAMM41, TAS2R13, TENM2, TENT5C, TFPI, TGFB1, TNF, TNFRSF1A, TNNI1, TOP2B, TP53, TPCN1, TRAF6, TREM2, TRH, TRIB3, TRIM15, TRIM71, TRIM72, TRIM9, TRPV4, TSHB, TUT7, TWSG1, UBE2K, UBE2L3, UBE2N, UBL4B, UBQLN1, UBXN2A, UCN, UGT1A4, USO1, USP10, USP47, VAMP8, VANGL2, VASP, VCP, VDR, VIM, VMA12, VPS72, VRK2, WASF1, WASL, WFS1, WIPF1, WNK4, WNT1, WNT10B, WNT4, WNT5A, WNT5B, WWC1, XKR9, ZBTB1, ZBTB16, ZC3H11A, ZC3H14, ZFP36, ZFP36L1, ZNF418
Column: bt-30-1-98-supple2.xlsx-GO_BP-Unnamed_189

Genes (687): AACS, ABCA2, ABHD5, ABL1, ABL2, ABR, ACAA1, ACE2, ACKR1, ACOT12, ACOX3, ACSBG2, ACSS1, ACTB, ACVR2B, ADAMTS12, ADGRA2, ADIPOR2, ADRA2B, AGER, AGT, AHR, AKIRIN1, ALG1L2, ANAPC2, ANG, ANK3, ANKRD11, ANXA11, AP2B1, APBB1, APCDD1, APEX1, APLP1, APOA2, APOB, APOD, APOE, ARHGAP35, ARID3C, ASAP1, ATP2A2, ATP2B2, ATP2B4, ATP6AP1, ATP6V0D2, AURKA, AXIN2, AZGP1, B2M, BAG3, BCAS3, BCL11B, BCL2L1, BCL3, BMP6, BMP7, BOK, BOLL, BRAF, BTBD1, BTC, BTK, BTRC, C1QTNF12, C2CD3, C8A, CABP4, CACNG7, CACTIN, CACUL1, CALM3, CAPZA1, CAPZA2, CARD9, CASP8, CAST, CAV2, CBLC, CBX5, CC2D2A, CCDC88A, CCDC88B, CCL5, CCNB1, CCND3, CCR2, CCR5, CCR7, CD1A, CD200R1, CD22, CD34, CD47, CD9, CDC14B, CDC20B, CDK5R1, CDKL3, CDY1, CELF6, CENPI, CEP131, CERS6, CFHR5, CHCHD10, CHODL, CHRNB2, CLASP1, CLASP2, CLDN1, CLDN6, CLEC4G, CNKSR3, CNOT6, COL27A1, COQ3, COX5A, COX5B, COX7B2, CPEB2, CPEB4, CPLX4, CPT1A, CR2, CREB1, CREB3L1, CRHR1, CRHR2, CRKL, CRY2, CSF3, CSPG4, CST3, CTNNB1, CX3CR1, CXADR, CXCL10, CXCL11, CXCR4, CYP2C8, DDX11, DDX5, DENND1B, DENND4C, DERL2, DHFR, DHX36, DKKL1, DLD, DMP1, DMRT1, DNA2, DNAI1, DNAJB9, DNAJC24, DNM2, DNM3, DOCK11, DONSON, DPH1, DRAXIN, DRD1, DSC3, DSCAML1, DTX3L, DUSP1, DYNAP, DYNLL1, E2F2, ECD, ECH1, EDN2, EGR2, EHD3, EIF2AK4, EIF2B1, EIF4EBP2, EMILIN2, ENOSF1, ENPEP, EPHA7, EPHA8, EPO, EPRS1, EPX, ESR1, ESRP2, EXOSC3, F10, F12, F13B, F2, F8, FABP4, FADD, FADS2, FAR1, FBN1, FBXO5, FGF10, FGFBP1, FGFR1, FGFR2, FGG, FGR, FLNA, FOXA1, FOXM1, FOXO3, FOXP2, FOXP3, FSCB, FSCN1, FSTL4, FTH1, FTL, FTO, FUZ, FZD6, G0S2, G6PD, GABRB1, GALR1, GAS6, GBP5, GBX2, GCG, GCLC, GDI1, GGCX, GGPS1, GH1, GNAI1, GNAI2, GPC3, GPI, GPR17, GPR55, GPX1, GREM1, GSDME, GSK3A, GSTT1, GTF2F1, H1-0, HAPLN3, HAS2, HBG2, HCK, HCN1, HDAC10, HDAC2, HDC, HEBP2, HFE, HINT1, HIPK1, HMGA1, HMGB1, HMGCR, HMOX1, HNF1A, HOXA3, HOXD10, HPX, HRNR, HSP90AB1, HSPB1, HTR1B, HTR2C, HTR3A, HYAL3, IAPP, IBTK, IFNA2, IFNW1, IFT46, IKBKG, IL10, IL15, IL17B, IL19, IL1B, IL1R1, IL2, IL37, IL4, IL4R, INKA1, INS, INSR, IPO9, IQGAP3, IRF1, IRF4, IRF7, IRS4, ITGAM, ITGB1BP1, ITGB1BP2, ITIH3, ITPR2, ITSN2, JAK2, JUNB, KALRN, KASH5, KCNA7, KCNB1, KCNH3, KCNIP2, KDM3A, KHDRBS3, KIN, KIT, KLF14, KLHDC8B, KLHL3, KLK7, KLRK1, KRT15, KRT4, KRTAP19-8, L1CAM, LAMA1, LAMTOR2, LATS2, LAX1, LCN2, LEF1, LEMD2, LEMD3, LGMN, LMO1, LOC102724971, LPA, LPAR1, LPAR3, LPO, LRP6, LRRC8D, LRRTM1, LYG2, LYN, MACF1, MAGED1, MAGI2, MAP3K12, MAP3K7, MAP7, MAPK1, MAPK15, MAPK9, MAPKAPK2, MAPRE3, MC4R, MCC, MCU, MDK, MEA1, MEF2C, MEN1, MEOX2, MFAP1, MIA2, MICALL1, MIS18A, MLH3, MMP12, MMP14, MMP8, MOS, MTLN, MTM1, MTMR3, MTMR8, MTNR1B, MTOR, MUC20, MUC21, MYC, MYH3, MYL6, MYLK3, MYO1B, MYOG, NAA16, NACC2, NARS1, NAV3, NBL1, NCS1, NECTIN2, NEDD4L, NEFL, NELFB, NF2, NFKBIA, NKAPL, NKD1, NKX2-8, NLRP6, NLRP7, NME7, NMNAT1, NODAL, NOP14, NOTCH3, NPC1, NPPA, NPPC, NR1D1, NR2F6, NR5A2, NREP, NRG1, NRIP1, NTRK1, NUDT1, NUDT14, NUP58, OPA1, OPA3, OR13C3, OR1C1, OR4D1, OR4E2, OR4S2, OR51E2, OTOP1, PABPN1, PAFAH1B1, PALB2, PAN2, PANK4, PBX1, PDCD1LG2, PDGFA, PDK1, PDK3, PDX1, PDXP, PDZK1, PEBP1, PELI1, PF4, PFN2, PIGQ, PIK3CB, PIK3CG, PIK3R3, PIK3R4, PINK1, PKHD1, PKP2, PLA2G2C, PLA2G4F, PLCG2, PLN, PLOD1, PLXND1, PMEPA1, PMM1, POM121, POT1, PPARGC1B, PPEF1, PPP1CB, PPP1R16B, PPP1R1C, PPP3CB, PRAG1, PRDM1, PRDM8, PREX2, PRICKLE1, PRKAA2, PRKAR2B, PRKCE, PRKCI, PRKCQ, PRKN, PRLHR, PRMT7, PSEN1, PSEN2, PSMB1, PSMB10, PSMB8, PSMC4, PSMD5, PSMD6, PSMD9, PSME2, PTEN, PTGS1, PTH, PTK2B, PTPN11, PUM2, RAB11A, RAB27B, RAB3C, RAB6C, RAC1, RAD21, RAG2, RANGRF, RARA, RASIP1, RBP4, REC8, RET, RFC4, RGN, RHOA, RIGI, RNASE10, RNASEH2B, RNF187, RNF220, RNLS, ROMO1, RPA3, RPL21, RPL23, RPL38, RPL5, RPS24, RPS6KA1, RPS7, RRAGC, RTBDN, RTF1, RTN4, RTN4R, RUFY3, S100A14, SAMHD1, SART3, SCARB2, SDC1, SEMA3B, SERPINE1, SETSIP, SFN, SFRP1, SFRP2, SGPP1, SHLD1, SHMT1, SIN3B, SIX4, SLA2, SLAIN2, SLC25A12, SLC25A4, SLC26A5, SLC35G1, SLC38A2, SLC38A4, SLC39A10, SLC4A3, SLC5A10, SLC5A11, SLC8A1, SLIT3, SMARCA4, SMARCAD1, SMARCD3, SMG7, SMG9, SNX4, SOCS1, SOCS3, SOD1, SOX10, SOX11, SOX17, SPDYA, SPECC1L, SPHK2, SPIRE2, SPOCK3, SPTBN4, SRC, SRCIN1, SRGAP2, STAP1, STAT6, STC1, STRA6, STX1A, SUCLA2, SYK, SYT15, SYT7, SYT8, TAF2, TBC1D21, TBC1D26, TCF7L2, TCP1, TEK, TEKT5, TERB2, TERF1, TEX101, TEX14, TEX15, TFRC, TGFB1, TGFB1I1, THOC6, TLR8, TMCC1, TMEFF2, TMPRSS6, TNFRSF10B, TNFRSF1B, TNFSF15, TNNI3, TNP2, TOMM7, TP53BP2, TP53INP2, TPD52L1, TPR, TRABD2B, TRIM14, TRIM2, TRIM25, TRIM37, TRPM2, TRPV1, TSPY2, TSSK6, TTBK1, TTR, TYROBP, UBE2V2, UBR1, UCN, UGT1A1, UGT3A2, UPB1, UPF1, USH2A, VAMP8, VAV1, VBP1, VCL, VDR, VILL, VIM, VIP, VKORC1, WASL, WBP11, WDR70, WDR74, WFDC12, WNK3, WNT10B, WNT11, WNT3, WNT5A, WNT7B, WWC1, XBP1, XPO1, XRCC6, YES1, ZBTB7C, ZC3H12A, ZC3H7A, ZC3HAV1, ZCCHC4, ZFP36L2, ZFYVE28, ZMIZ1, ZNF365, ZNF417, ZNF675, ZNF703, ZW10
Column: bt-30-1-98-supple2.xlsx-GO_BP-Unnamed_190

Genes (692): AACS, AAMP, ABCE1, ABCG5, ABL1, ABRAXAS1, ABRAXAS2, ACADS, ACE, ACSL1, ACTN2, ADAM17, ADCYAP1, ADGRV1, ADM, ADRA2A, ADRA2C, AFP, AIF1, AKT1, ALX1, AMIGO1, ANGPT1, ANXA1, AP1B1, APOA1, APOA4, APOBEC3A, APP, APPL1, ARHGAP29, ARHGAP35, ARHGEF10, ARHGEF15, ARHGEF19, ARHGEF26, ARRB1, ARRDC1, ASH1L, ASPM, ATF6B, ATP2B3, ATP4B, ATP6V1C2, ATP7A, AURKC, AVP, AVPR1A, AZU1, B4GALT1, BAAT, BAD, BANP, BEST1, BMP7, BMPR1A, BOK, BRCA1, BRD4, BTK, BUB1, BUB3, C14orf39, C15orf62, C1QL4, C5AR2, C8B, CACNG7, CALCA, CAMK2D, CAMSAP3, CAPN2, CAPRIN2, CAPZA2, CAPZB, CARD18, CASK, CASP1, CASP8AP2, CBR4, CCM2, CCNE1, CCR7, CCT5, CD19, CD1B, CD276, CD3D, CD3G, CD93, CDC25A, CDC42EP5, CDIP1, CDK5R1, CDKL3, CDY1B, CELA1, CELF5, CEMIP2, CENPS, CERS5, CFAP418, CHRNB3, CIDEB, CLDN1, CLEC5A, CLPS, CLRN1, CNGB1, CNOT8, CNTNAP1, COL18A1, COL27A1, COL4A3, COX11, COX5B, CREB1, CRX, CRYZL1, CSH1, CSNK1D, CSNK2A2, CST11, CTAGE15, CTNNB1, CTSA, CUZD1, CX3CL1, CXCL17, CXCL6, CXCL8, CXCR3, CYP27B1, CYP2C9, CYP7B1, DAB2IP, DACT3, DCP2, DCPS, DCUN1D1, DCUN1D3, DDX39B, DDX4, DDX41, DDX6, DERL2, DGAT2, DHCR24, DHCR7, DHFR, DIO3, DLG1, DNAJC5, DNAJC7, DNM2, DNMT1, DOCK1, DPH2, DROSHA, DSG1, DUOXA2, DUSP1, DUSP3, DYNC1H1, DYSF, E2F1, ECHS1, ECM1, EDA2R, EDC3, EDN1, EDN3, EFL1, EGR3, EHD2, EID2, EIF2AK3, ELK1, ELOVL1, ELOVL3, EMD, EML2, EN1, ENPP4, ENTPD5, EP300, EPGN, EPHA2, EPHA8, EPHB1, EPHB2, EPHB4, EPHX2, EPN1, EPOR, ERBB2, ERRFI1, ESR2, ESYT1, EXOSC3, EXOSC5, EXOSC9, EZH1, F11R, F13A1, FABP1, FAM20C, FANCF, FAT4, FBXL7, FBXO4, FBXW7, FBXW8, FCER1G, FCHO2, FCHSD1, FGFR2, FGFR4, FGG, FGR, FIGNL1, FIP1L1, FIS1, FKBP1A, FKBP1B, FKBPL, FKTN, FLCN, FN1, FNBP1, FNTA, FOXA1, FOXG1, FPR3, FTL, FUS, FUZ, FXYD1, FYN, FZD1, FZD4, GABRB2, GAL3ST3, GAS1, GBF1, GCLM, GDI1, GH2, GHSR, GJB3, GK5, GNAO1, GNL3, GNPAT, GORASP1, GOSR2, GPER1, GPR18, GPRASP3, GRIK2, GRIP1, GRM1, GRN, GSK3B, GSTZ1, GSX2, GTF2F2, H3C15, HADHA, HBB, HBQ1, HDLBP, HEXB, HGF, HGS, HMGB1, HMGB2, HMGCS1, HMOX1, HNF1B, HNF4A, HNRNPK, HOXA4, HOXD12, HOXD3, HSPA2, HTR2A, HTR4, HTR5A, HTT, HVCN1, ICAM1, ID2, IFIT2, IFNB1, IFNG, IGL, IGSF22, IKBKE, IL18, IL2, IL31RA, IL36A, IL4, IL4R, IL6, ILK, INHBB, INPP5J, IREB2, IRF4, IRS2, ITGA2, ITGA6, ITGAL, ITGAV, ITGB1, ITIH4, ITM2C, ITPR3, JAM3, JPH3, JUN, JUND, KAT2A, KATNBL1, KCNA10, KCNC2, KCNE5, KCNH2, KCNIP1, KCNK18, KHDRBS1, KIF15, KL, KLB, KMT2A, KPNA1, KRT5, KRT8, KRT81, KRTAP10-4, KRTAP9-1, LAMB2, LARGE1, LAT, LBP, LDHA, LEP, LGR4, LIF, LMO2, LRP4, LRP5, LRRTM1, LRRTM3, LTF, LYPD1, MAGEA2B, MAP3K13, MAP3K4, MAPK1, MAPK10, MAPK14, MAPK3, MAPK8IP2, MBIP, MDM2, MECP2, MECR, MED1, MEF2D, MET, METAP1, MIB1, MIF, MLXIPL, MMAB, MMD, MMP16, MMP9, MPC2, MPL, MPO, MRE11, MRPL22, MRPL47, MSTN, MSX2, MTA3, MTFR1, MTMR2, MTOR, MTPN, MUC17, MYB, MYBPC1, MYBPC3, MYH4, MYLK, MYOC, MYOCD, MYOD1, MYOG, MZB1, NAALADL2, NAGK, NCBP1, NCBP2, NCOA6, NDC1, NEB, NELFE, NEO1, NFE2L2, NGF, NKD2, NLRC3, NOP53, NOTUM, NOX4, NPHS1, NPW, NR1D1, NR5A1, NRGN, NTRK2, NTSR1, NUP107, NUP210L, NUP62, NUP85, NUPR1, OGT, OPRL1, OR13C4, OR13F1, OR1A2, OR2W1, OR4C6, OR4E1, OR51V1, OSBP, OTOA, PACS1, PAK1, PAK3, PBX1, PCSK5, PDGFA, PDGFB, PDK2, PDK4, PDX1, PECR, PEX14, PFKFB1, PHB2, PHOX2B, PICK1, PIK3CA, PIK3CG, PIK3R6, PIP4K2C, PIP5K1C, PIWIL2, PKD2, PKN1, PLA2G3, PLA2G4F, PLA2R1, PLAG1, PLCB1, PLEK2, PLEKHG5, PLN, PLOD2, PML, PMM2, PNMT, PNPLA4, POM121, POPDC2, PP2D1, PPID, PPM1E, PPP1CC, PPP1R12A, PPP4R2, PRDM9, PRKACA, PRKAR1A, PRKCD, PRKCG, PRNP, PRR7, PRRC1, PRSS3, PSMA8, PSMB2, PSMB9, PSMC1, PSMC5, PSMD10, PSMD7, PSRC1, PTCHD1, PTEN, PTGDS, PTGS2, PTH, PTH1R, PTK2B, PTPRA, PTPRN, PTTG1IP, PVALEF, PYCARD, PYHIN1, RAB11FIP5, RAB8B, RALGPS2, RANGRF, RAP1A, RARB, RB1, RBMS3, RBPJ, REG1A, RELA, RFC5, RFK, RHBDD1, RHOA, RHOC, RIOK3, RIOX1, RNF133, RNF5, ROBO1, RPL22, RPS27A, RPS6KA3, RPS6KA5, RRAGD, RS1, RTN4, RTN4RL1, S100A8, SASH1, SATB2, SCARB1, SCEL, SELENOI, SEM1, SEMA3G, SERINC5, SERPINE1, SESN2, SFN, SFRP1, SHH, SHOC2, SHROOM3, SIGLEC16, SIN3A, SIPA1, SIRPG, SIX1, SIX6, SKP2, SLC11A2, SLC17A7, SLC1A4, SLC25A18, SLC2A1, SLC2A12, SLC39A14, SLC8A3, SLC8B1, SMAD3, SMARCA5, SMARCB1, SMG7, SMO, SMPD3, SMYD3, SNAP25, SNAP91, SNCA, SNCB, SNX4, SOCS6, SOX11, SP100, SPART, SPINK6, SPTBN1, SRC, SRPK1, SRPK3, SSH1, STAB1, STAP1, STC1, STEAP4, STK11, STK31, STOML2, STX3, STYX, SUSD2, SUV39H1, SYK, SYMPK, SYT7, TAX1BP3, TCF3, TERT, TEX14, TFAP4, TGFB1, TGFB1I1, TGFB2, TGM2, THOC5, THRA, TLK1, TMEM38A, TNFRSF11A, TNFRSF12A, TNFRSF4, TNFSF11, TNFSF13, TNFSF14, TNNT2, TP53, TP63, TP73, TPX2, TRAF2, TRAM1L1, TRAPPC1, TRIB3, TRIM26, TRO, TRPM2, TRPV4, TTBK1, TTK, TYRO3, UBXN1, UFL1, UGT1A3, UGT2B7, UNG, UPRT, USP2, USP22, USP44, USP8, VASH1, VCP, VEGFA, VSIR, WAPL, WBP2NL, WDPCP, WFS1, WNK2, WNT11, WNT5A, WNT7A, XBP1, XCL1, XRCC6, XRN2, YAE1, YBX3, YTHDF3, YWHAE, YWHAH, ZAP70, ZC3H11A, ZC3H12A, ZDHHC14, ZFP36, ZNF45, ZNF451, ZNF675, ZNF784, ZPR1
Column: bt-30-1-98-supple2.xlsx-GO_BP-Unnamed_191

Genes (691): AACS, AASDH, ABCA2, ABCB5, ABCG8, ABL1, ABRA, ACACA, ACADSB, ACOD1, ACSF2, ACSL4, ADAM17, ADAMTS9, ADGRL1, ADGRV1, ADORA1, ADORA3, ADRA1A, ADRA2A, AFF4, AGPAT5, AIFM1, AKAP8L, AKT1, ALG10B, ALOX5, ANGPT1, ANO7, ANO9, ANOS1, ANXA1, ANXA13, ANXA6, ANXA7, AP2B1, APBA1, APBB1, APOBEC3F, APOD, APPL1, AR, ARHGAP17, ARHGAP4, ARHGEF2, ARHGEF5, ARID2, ASGR2, ASXL1, ATF1, ATF4, ATG4B, ATP13A2, ATP2B4, ATP6V0A4, ATP6V0E2, ATP7A, ATXN3, ATXN7, AURKB, AXIN2, B3GALNT1, BAD, BARX2, BCL2, BCL6, BLM, BMP2, BMP4, BMP8A, BMP8B, BMPR2, BRCA1, BRCA2, BTBD3, BTK, BUB1B, C8G, CACNA2D3, CACUL1, CALCB, CALCR, CAMK2A, CAMK4, CAMSAP1, CAPZB, CASP2, CASP9, CAV3, CCL2, CD1C, CD200, CD274, CD36, CD3E, CD4, CD80, CD99L2, CDC14C, CDC42EP5, CDK1, CELF1, CENPH, CEP85, CHMP1B, CLDN9, CLN8, CLOCK, CNEP1R1, CNGA1, CNOT7, CNOT9, CNTN4, COL23A1, CPEB3, CREBBP, CREBL2, CRH, CRK, CRYAB, CSNK1E, CSTL1, CTNNA3, CTNNB1, CTSB, CUX2, CX3CL1, CXCR1, CYP2C18, CYTH4, DAB2IP, DAZAP1, DBNL, DCUN1D5, DDI2, DDIT3, DDR1, DDX54, DEFB132, DGAT1, DGKI, DHCR24, DHFR, DHODH, DIO3, DLG1, DLG3, DLG4, DLG5, DMRT1, DMXL2, DNAAF10, DNER, DNMT1, DNMT3A, DOCK1, DOK1, DR1, DROSHA, DSG2, DTNBP1, DUSP15, DVL1, DYNAP, DYNC1I2, DYSF, E2F7, ECHDC1, ECT2, EDA2R, EDEM1, EDN1, EDN3, EFNB1, EHD3, EIF2AK4, EIF2S3B, EIF4E2, ELANE, ELL3, ELOC, EMC10, EN2, ENSA, EPAS1, EPHB1, EPHB2, EPO, EQTN, ERBB2, ESR1, EVC, EVI5L, EXOSC10, EZH2, FABP5, FANCG, FBLN1, FBXL17, FBXO22, FBXO45, FBXW5, FCGR1A, FCGR2B, FERMT1, FFAR3, FGD5, FGF19, FGF23, FGFBP1, FGG, FKBP1A, FKBP1B, FLRT3, FLT1, FN1, FNDC3A, FOXA2, FOXG1, FSHB, FTHL17, FUCA1, FUT8, FXYD3, FYN, FZD4, FZD6, G3BP2, GABRB3, GAD1, GAS6, GATA3, GATA5, GBA3, GCM1, GDF9, GDNF, GFRA2, GHR, GIP, GJC2, GNG2, GPM6B, GPR173, GPR20, GPRASP3, GPRC5B, GREM1, GRHL3, GRIK5, GTF3C4, GUCY2C, GUSB, H2AX, H2BC1, HACD1, HACD2, HADHB, HAGH, HAND2, HBZ, HCK, HECW2, HES1, HEXIM2, HIF1A, HIGD1A, HIP1R, HMGCR, HMOX1, HNF4G, HNRNPM, HOXA5, HOXD13, HSD17B11, HSD17B4, HSP90AA1, HSPA8, HTR2B, HYCC1, IAPP, IFI6, IFNA2, IFNG, IFNLR1, IFT25, IGBP1, IGF1, IGL, IGLL1, IL17C, IL1B, IL1R2, IL23A, IL31RA, IL4, IL5, IL6, IL6R, IL7R, IMPACT, INPP5D, INPP5K, INS, INSR, IQSEC2, IRS1, ITGAM, ITGAX, ITGB1, ITGB1BP1, ITK, ITPKA, ITPKB, JAM3, KANK4, KARS1, KCNB1, KCNC4, KCNE4, KCNJ1, KCTD13, KCTD6, KDR, KIFAP3, KLF4, KLK13, KLK5, KMT2E, KPNB1, KRT19, KRT6A, KRT82, KRTAP10-6, KRTAP2-3, LAMA1, LAPTM4B, LCAT, LDLRAP1, LEF1, LGALS9, LMF1, LOC102724971, LONP2, LOX, LPAR1, LPO, LRGUK, LRRC14, LRRK2, LTF, LY96, LYN, MAOA, MAP1B, MAP2K4, MAP3K12, MAP3K7, MAPK11, MAPK13, MAPK14, MCHR1, MCOLN2, MCPH1, MCTP1, MEF2C, MEIOC, MEIS1, MEN1, METTL3, MGMT, MIOS, MITF, MKKS, MLLT6, MSH2, MSTN, MTA1, MTMR2, MTUS1, MUL1, MYBL2, MYBPC2, MYH6, MYH9, MYO1B, MYO3B, MYRIP, NAA40, NAA80, NADK, NAPA, NAT8, NCAPH, NCK2, NCKAP1L, NDFIP1, NDUFA13, NDUFAF2, NEDD4L, NEK7, NEUROG3, NFASC, NFATC1, NHEJ1, NHERF1, NINL, NKX2-5, NKX3-1, NMI, NNT, NODAL, NOTCH1, NPPC, NR1D1, NR4A2, NRG1, NTN1, NTRK2, NTRK3, NUBP1, NUDT12, NUMA1, NUP153, ODAD3, OPN1MW, OPRK1, OR13F1, OR2F1, OR2V1, OR4D1, OR5D14, OR8D1, OTOP1, OXT, PABPN1, PAK2, PARP10, PARP6, PAX2, PAXIP1, PCDH19, PCGF2, PCM1, PCNA, PDCD4, PDE12, PDGFB, PDGFRA, PEA15, PECR, PFKFB2, PFKL, PHC1, PIAS1, PIAS4, PIGO, PIK3R3, PIM1, PIP5K1A, PKN2, PLA2G1B, PLA2R1, PLCG1, PLP1, PLPPR3, PODXL, POLR3D, POM121, PPARG, PPM1F, PPP1R10, PPP1R12B, PPP1R1A, PPP1R37, PPP2R2D, PRDM14, PRDX2, PRELID1, PRKAG1, PRKAR1A, PRKAR1B, PRKCZ, PRNP, PSMA1, PSMB3, PSMC2, PSMC6, PSMD11, PSMD8, PSME4, PSMF1, PSMG2, PSRC1, PTAFR, PTK2B, PTK7, PTN, PTPN6, PTPRE, PYCARD, PYCR1, PYDC2, RAB1A, RAB39B, RAB3A, RAB7A, RAB8A, RAE1, RAP1B, RARA, RAX, RBFOX2, RBL1, RBM15B, RBM22, RBMS3, RBP4, RBPJ, RCN3, RDH8, RET, REXO4, RGMA, RHOH, RHOQ, RILP, RIPK1, RNF168, RNF207, ROBO2, ROCK2, RPGR, RPL10A, RPL11, RPL14, RPL23A, RPL3, RPL7, RPS27L, RPTOR, RRN3, RRP36, RTN4R, RUNDC1, SAA1, SALL1, SEL1L, SEMA6D, SERINC5, SERPINB3, SERPINE1, SERPINF1, SETD4, SETX, SFRP1, SFRP2, SH3RF1, SH3RF2, SHH, SHISA2, SHROOM2, SIX5, SKAP1, SKIC8, SLC1A5, SLC25A12, SLC39A3, SLC5A12, SLC6A15, SLC9A1, SMAD1, SMAD3, SMAD4, SMO, SNAI1, SNAPIN, SNCA, SNRNP70, SNX6, SORL1, SOSTDC1, SOX4, SOX7, SOX9, SPOCD1, SPRY4, SPTBN4, SQSTM1, SREBF1, SRF, ST6GALNAC3, STAC, STAC3, STARD9, STIMATE, STK26, STMN1, STX2, STX4, STXBP4, SUCNR1, SUMO1, SUN1, SV2A, SYCP1, SYMPK, SYNJ2BP, SYT11, SYT15, SYT3, TAF1, TAF1D, TAL1, TBC1D7, TBL1XR1, TBX4, TBXA2R, TBXT, TCF7L2, TECR, TEK, TEKT5, TEX12, TFDP1, TGFB1, TGFB3, TGFBR2, THOC7, THRA, TICRR, TIGAR, TKFC, TLE1, TLR9, TLX2, TMEM161A, TNC, TNFRSF10A, TNFRSF11B, TNFRSF12A, TNFRSF14, TNFSF12, TNFSF9, TNP1, TNRC6A, TP73, TPD52L1, TRAF6, TREM2, TREML1, TRIM25, TRIM37, TRPV5, TST, TTN, TUBB2B, TUBG2, TUSC2, TWSG1, UBE2Q1, UBR4, UBXN1, UCN, UNC5CL, USP50, UTRN, VCAN, VDR, VEGFA, VEGFB, VEGFD, VPS13C, VPS35, WAS, WDPCP, WDTC1, WFS1, WIPF3, WNT11, WNT5A, YWHAH, YWHAZ, ZBTB1, ZBTB20, ZFYVE26, ZFYVE9, ZIC1, ZMYND10, ZNF16, ZNRF4
Column: bt-30-1-98-supple2.xlsx-GO_BP-Unnamed_192

Paper: PMC8724844 (part 71 of 138)
